Gene lists read by software from the paper's tables and supplementary files (Rummagene). Names were converted to human gene symbols, whatever the organism studied; row order is not kept.

Genes (15): BCS1L, COQ9, COX10, MPV17, MT-ND6, NDUFS4, NDUFS6, PDSS2, POLG, RRM2B, SCO2, SDHD, SURF1, TFAM, TK2
Column: bph0171-1798.nxml--Gene
Caption: years have witnessed the development of a plethora of mouse models for mitochondrial disorders (**Table 2**)  Examples of mouse models for mitochondrial diseasesANT1POLGC10orf2 (PEO1)RRM2BTK2MPV17TFAMND6NDUFS4NDUFS6SDHDBCS1LSURF1SCO2COX10PDSS2COQ9HSP40

Paper: PMC3976606
